Gene lists read by software from the paper's tables and supplementary files (Rummagene). Names were converted to human gene symbols, whatever the organism studied; row order is not kept.

Genes (13): AURKA, CXCL12, CXCR4, EGFR, IGF2, KCNQ1, MLH1, MMP9, MSH6, PTGS2, SLC2A1, TK1, VEGFA
Column: oncotarget-07-2123.nxml--Biomarker
Caption: biomarkers (67%), expression in primary CRC and corresponding CRCLM was positively correlated (r = 0.20–0.**3**)  Correlation between candidate biomarker expression in primary CRC and patient-matched CRCLM, as calculated using Pearson's correlation testEGFRPI3KAURKAKi-67TK1KCNQ1IGF2VEGFAPDGFR βCEAMMP9CXCR4CXCL12MLH1MSH6PTGS2SLC2A1HIF1α

Paper: PMC4811521
